Paper: PMC13594409 (part 1 of 4)
Source: Rummagene, which extracts columns of genes from supplementary tables. Genes are given as human symbols even where the study used another organism, and not in the table's order.

Column: IMT2-9999-e70172-s002.xls-S3-Table_S3_Inflammatory_genes_and_cytokine_score_related_to_Figure_2_and_Figures_S4_S6; IMT2-5-e70172-s001.xls-S3-Table_S3_Inflammatory_genes_and_cytokine_score_related_to_Figure_2_and_Figures_S4_S6
Genes (201): CCL2 TNFSF14 GABBR1 EMP3 PLAUR KLF6 IL15 MEP1A IL10RA P2RY2 PIK3R5 CHST2 C5AR1 LDLR ATP2A2 SLC7A1 CD55 TACR3 MARCO IL4R CCL22 P2RX7 SELENOS LIF PROK2 APLNR MSR1 IRF7 SLC31A1 P2RX4 IFITM1 CXCL8 ATP2B1 OSMR FFAR2 C3AR1 CLEC5A TLR2 EIF2AK2 HIF1A IL18R1 CDKN1A ADGRE1 NAMPT LCK ADRM1 CXCL6 PTAFR CSF1 CD70 TACR1 SELL KCNA3 GPR183 SRI CX3CL1 NDP GCH1 IL6 RAF1 NOD2 PVR ACVR2A ADM FZD5 ADORA2B ICAM4 VIP ACVR1B SLC11A2 IL18 LAMP3 TNFSF9 CD69 MEFV SCN1B PTPRE AXL IL1A SCARF1 MMP14 GPC3 ATP2C1 HBEGF GP1BA OLR1 CCRL2 IL12B EDN1 CSF3 ITGB8 SERPINE1 SLC28A2 AHR CCL7 RGS16 RGS1 MET HRH1 CSF3R CCL20 ABCA1 CYBB TNFSF15 CD48 LPAR1 TNFSF10 SLC31A2 KCNMB2 HAS2 ICOSLG SELE ROS1 NFKB1 AQP9 TAPBP IL7R IL1R1 CD82 PTGER2 KIF1B STAB1 OSM F3 IRAK2 NMUR1 SLC7A2 FPR1 RTP4 SLC1A2 RNF144B TLR3 SLAMF1 TNFRSF1B TNFAIP6 CCR7 MYC PSEN1 GPR132 GNA15 CALCRL CMKLR1 LTA IFNGR2 SEMA4D CXCR6 CD14 PCDH7 RELA EREG TLR1 RASGRP1 NPFFR2 NMI LCP2 CXCL11 BEST1 CXCL10 CCL24 IL15RA IFNAR1 CD40 ICAM1 CCL17 PDPN CXCL9 TNFRSF9 DCBLD2 HPN INHBA SPHK1 LYN IL1B SGMS2 CCL5 BST2 LY6E MXD1 GNAI3 PDE4B OPRK1 KCNJ2 ITGA5 IL2RB TPBG SLC4A4 IL18RAP ABI1 RIPK2 PTGER4 IL10 TIMP1 BTG2 RHOG ITGB3 EBI3 PTGIR NFKBIA BDKRB1 IRF1 NLRP3

Column: IMT2-9999-e70172-s002.xls-S3-Unnamed_1; IMT2-5-e70172-s001.xls-S3-Unnamed_1
Genes (144): CCL17 IL32 CXCL11 XCL1 BMP7 CXCL8 IFNA1 IL1A IL12RB1 IL4 CSF1 MIF IL1B GDF11 IFNG BMP4 CXCL3 S100A8 CCL25 TGFB3 CCL4L2 FGF2 FGF23 SPP1 TNFSF13B TPO IL26 EDA CCL27 TAFA2 CD70 LTB BMP6 PDGFD CCL4 IL12RB2 IL6 PF4 CCL7 CXCL2 CCL23 IL2RA IL24 INHBE CCL18 IL13 IFNA2 TSLP IFNB1 TGFA TNFSF10 TNFSF12 CCL8 INHBA IFNL1 S100A9 LTA TNFSF13 IL17C GDF9 IL16 TSC1 FGF11 FGF9 CXCL5 CCL16 LIF PPBP EBI3 FGF13 CXCL16 S100A12 CXCL9 CCL22 PDGFA CCL20 CXCL10 IGF1 CLCF1 CXCL1 IL21 GDF10 IL10 TGFB1 TNFSF9 IL15 HBEGF CCL2 IL12A CD40LG VEGFB IL22 TNFSF8 GDF7 TGFB2 TAFA1 CSF2 CSF3 IL23A FGF18 AMH PF4V1 IL5 CCL11 IL27 IL33 CCL19 IL18R1 VEGFC SCYL1 FGF7 PDGFB CCL28 TXLNA TNF VEGFA IFNW1 FGF22 IL20 IL1RN GDF15 TNFSF14 OSM XCL2 BMP8B PDGFC IL23R SCYL3 FGF19 CCL3 IL7 BMP3 HGF CXCL6 SCYL2 TNFSF11 CCL3L1 IL18 CCL5 GH1 IL2 FASLG TNFSF4 CERS1

Column: IMT2-9999-e70172-s002.xls-S5-Table_S5_Differentially_expressed_genes_in_proliferative_CD4_T_cells_between_patients_with_mild_disease_and_healthy_controls; IMT2-5-e70172-s001.xls-S5-Table_S5_Differentially_expressed_genes_in_proliferative_CD4_T_cells_between_patients_with_mild_disease_and_healthy_controls
Genes (2463): ASPHD2 GRK6 ZMYM4 KMT5A NUP214 PIK3R5 CEP128 ANKUB1 ADAM9 MAPKAPK5 ATL2 ANKRD33B UBN2 ITPR2 CPEB4 TNFRSF10B VWA8 MT-ND4L ATXN1 CCR6 FYCO1 PACS1 PLEKHM2 BACH1 NCOA6 PCBP2 GATAD2A YAF2 TASP1 TENT2 SENP5 PIK3CA MAST2 PCNX4 STIL WTAP FLCN TAF2 RNF43 STK39 ST8SIA6 TET3 DCUN1D3 SENP6 SLC1A4 SAP130 UVRAG SKAP1 TMEM156 NFATC3 CCSER2 ERP27 HDAC8 TBCK PPAN RAB30 IFITM3 DNAJC1 THAP12 MTMR10 TRPT1 GSK3A ZXDC R3HCC1L SENP1 MAN1C1 ZFR USP12 ROCK2 MAP2K2 PCCA DGKQ GLMN CD59 BCL11B XYLT1 LMBR1 SMCHD1 FAM168B TADA2A ACACA SLC35E1 CCNE2 ADAM10 DDX39B ODR4 RANBP9 CAMK1D NDUFA7 ANKRD36 HERC4 SEPSECS PUS7 DUS2 HLCS ZCCHC3 INO80 SLC16A1 RMI1 SOS2 DDX31 JMJD1C PTPN4 PCBP3 MELK ZNF235 GFPT1 R3HDM1 DEXI TAP2 ARID4B RABGAP1L OXSM RARS2 CDKL1 PRDM2 TRAPPC10 CCZ1 STIM2 KIF3A NSUN6 RASA2 KCMF1 GPR25 FRAT2 EFR3A SLC39A11 PBK TSR3 GLS SNF8 TSC22D1 SPG11 RTN4IP1 LRRC8B TRIM24 NOL10 TRIM13 ENDOG FRS2 ANKMY1 DPY19L4 BAHD1 RRAS SLC2A4RG USHBP1 SP4 GPR132 MCTP2 PURB PPP1R35 BRWD3 XPO7 NPHP3 ZNF107 KAT6B IQSEC1 DCAF5 HDGFL2 ZC3HAV1 ASH1L MPND KSR1 SEC24D TCF3 PIBF1 KPNA4 GNAS MPZL3 ZNRF2 KIAA0930 S1PR4 KLHDC10 ORMDL1 VTI1A ADCY3 UBE2Z PRKDC RNPEPL1 ZNF700 GPHRB PREX1 TBC1D23 RBM41 ZNF169 DPP6 WDR59 CEP162 TSNARE1 SDHAF4 RUFY3 QKI RAB12 TBC1D31 SAMD8 FAM13A NCOA3 FYN SPTLC1 LSM14B TRAPPC11 SRGAP2C CRTC1 ERVMER34-1 VPS41 HLA-DRB5 REPS1 ZCCHC2 KMT5B RAB1A HEBP2 NFXL1 SDC3 ZFYVE16 SMARCA5 SIRT1 CNNM2 ZNF831 EIF4A1 ICA1L NUP160 PRTFDC1 PRKRIP1 FBXL4 CENPP ZNF518A SULF2 VEGFB MSH3 SPTLC3 NSUN3 NPC1 TRAF3 GPATCH2L BRIP1 MAP3K9 TSG101 DNAJC13 PHKB RAD23B SLC1A5 SLC23A2 YES1 CAPN10 DTNB MFSD6 MAPKAP1 ZCWPW2 TOPBP1 RCOR3 SPATA13 GRAMD2B TAOK3 MEF2D NETO2 SIMC1 ZEB1 HIVEP3 PRC1 TTC7B TMBIM4 GSK3B TUT4 CTCF ZNF710 GPR85 NUP98 MIS12 PTEN PPP1R3F KMT2B DCAF1 TMEM245 SLMAP KLHL20 ANO6 SCLT1 CCM2 NFIL3 TRERF1 NOMO1 ZDHHC8 SLC9A7 NDUFA13 LANCL2 E2F1 VRK2 GALNT1 KDM4A JUND IRF9 BABAM2 CNOT6 NDUFAF6 FNBP1 TRPM7 ARPC4 FBRSL1 CLDN11 KDM3B MED18 BCAS3 MTM1 ALCAM SMG7 RPS6KC1 GIMAP1 TIAM1 ZNF461 BTRC PMF1 TMEM120B ARFGEF1 YBX3 SNX25 RPRD2 GSPT1 MYB PARP15 EEF1AKMT4 OTUD3 IER5 SLC33A1 FABP5 AGO4 LMBRD1 MYO10 ADAM17 STK40 MIB1 PPP1R12A OPRM1 SLC25A42 ZNF718 SFMBT1 BTBD10 BMP2K NCF2 TBC1D22A SCYL3 UNK SUSD1 APH1B ZBTB35 PAAF1 EIF2AK2 SSH2 WASL TGFBR3 SLC12A6 MXRA7 MTBP PLEKHA7 DNLZ SLC25A33 GALK2 SPOPL STAU2 ZCCHC14 SS18 SIAH1 RBM6 ELL2 VMP1 TTC9 EEFSEC NBEAL1 MCPH1 TTC27 OSBP PIGU ARHGEF7 SIL1 SIPA1L1 DIAPH1 STAG2 GALNT7 NPLOC4 USP48 MAN1A2 TMEM117 NAA50 OXSR1 LIN54 CARS2 DOCK10 VPS53 CDK8 DNA2 DHX35 EIF2B3 ZC3H7A ZBTB41 KAT6A TTK GCLC VIRMA SLC9A9 ADCK2 TLNRD1 TMEM238 CTSZ UBAP2 BLM LRRC8C TRIP12 OTULINL MAML1 KLHL2 GATAD2B NME7 ATP11C NME1 CBFA2T2 NHEJ1 PKIA SLC20A2 DENND5A ANKRD26 ACAP2 NCAPD3 OTUD1 MIPOL1 SAP30 PPARD FRYL TNFSF12 MASTL METTL16 NBAS AGO2 ARMH4 PIK3R2 METTL25 FANCL KCTD20 MAPK9 NCF1 ANKIB1 CEP95 VAV3 ZNF682 WWOX APOO TM9SF4 USP7 ARL17A ZER1 CEBPB SMC5 RRAS2 DCUN1D2 MOSMO LRP8 LONP1 TMEM140 CMIP NR2C2 EPS15 C1orf122 CSNK1E NKRF NF2 CDC27 IPO9 FAM222B CCNQ TRAPPC12 ZNF346 RAB11FIP3 TLK1 YEATS2 BTBD2 ABHD14A G2E3 ZFC3H1 RREB1 RFWD3 C11orf68 ERBIN SIAH2 MBNL3 METTL8 CEP44 CBLB MSL2 DGCR2 SH2B3 USP53 ZNF565 LLGL2 RAB2B SNAPC3 PHF10 CEP120 GTF2A1 CD63 SMARCC1 DTNBP1 DOT1L RIC1 SH3GLB2 DIAPH2 WSB2 SLFN11 PEX13 FAM168A MED27 LIN9 ZNF251 WASHC1 KLF2 MTHFD1L SET TENM1 MXI1 PDE8A ASH2L TM9SF3 PPP3R1 ACBD3 TIMM10B ERMP1 PAM SPICE1 ALDOA PCMTD1 TLK2 TOX2 GATAD1 TNKS2 RAB10 TSLIG3B FOCAD GCNT2 MT-ND5 DDX19B CEP55 RTEL1 RAC1 KDM1B NRIP1 SPATS2L SLAIN2 STXBP5 WRN SLC9A8 YTHDF3 ZNF407 YPEL3 JMJD8 GMEB1 CSNK1G2 FARS2 STAG1 ARL17B IMPDH2 ZEB2 CD2AP CUL2 GPRIN3 PHACTR2 XPR1 ECPAS PRDM4 GDAP2 BLOC1S5 RNF169 PPP1R21 CHD4 NAB1 HECA CDV3 FAM3C MKLN1 ARHGAP12 XYLB BICRAL ATF7 ARRDC3 ATR REXO1 ST8SIA1 TBC1D32 TBC1D5 NUF2 SLC35F2 SYNE2 INTS9 TSHZ2 XPO4 TAB3 CYP20A1 FAN1 FRK AQR GTF2F2 EP300 AKAP10 MAP3K4 FBXO38 HABP4 RNF103 N4BP2 CD96 KMT2C ALMS1 IRF4 FMN1 GOSR1 CDC7 MED13L ZZEF1 USP34 NCK2 SUCO SSBP4 EIF1AY RERE NEDD9 CRYBG1 HERC1 GALNT10 CUX1 NOL12 COG7 L3MBTL3 ZNF780B ATG7 ULK4 DVL3 NCAPG CRIP1 WWP1 TNFSF13B MAPKBP1 ZCCHC4 GPR19 UBFD1 CCNYL1 MAGT1 STAM2 MTMR1 DOCK9 SETX DENND1A MARK3 KLHL15 HDHD2 RBM27 TBC1D2B LRIG2 TFRC RNF19A ETS1 KPNA6 WDR26 IL18R1 ARSB EIF4G3 FXR2 UBAC1 DEPDC1B EPG5 SLX4IP LRRC37A2 RB1CC1 PAN3 DHX9 DNAJC16 CELF2 TMEM87A DPY19L1 FBXL14 SCAPER RAD51B AEBP2 CDK13 AVL9 MMS22L MBD5 GTF2H2 PGAM5 SEC31B EXOSC3 ACTA2 PITPNC1 MGAT4B CCDC6 TTC19 SRPK2 ACER3 B3GALNT2 SIDT1 FAR1 CTU1 MAP3K5 OTUD5 FAM89B AGPAT5 WNK1 CHSY1 URGCP ASXL1 CASTOR2 SLC35A1 MED21 OSBPL11 TRIM33 GALNT2 DNM2 CPNE8 HECTD4 ZNF280C ARAP2 RSF1 SYS1 RANBP10 ZDHHC17 COL8A1 MIIP MBD2 LHFPL5 TMBIM1 PRH1 NFE2L3 WWP2 RALGAPA2 KIAA0586 SNX29 UBE2H ARPC1B SRP54 COG6 IMMP1L MZT2B CAMKK2 MRPL1 VPS54 CDC34 SLC25A16 PPP2R2D MAPK8 RTTN RCC2 RAB28 ICE1 ARHGAP26 SHLD1 SRBD1 NME2 IGSF9B PHC3 APOLD1 PSME4 EPB41 IKZF2 CAMKMT EIF4E3 RCC1L POLQ BTBD9 STX11 STAT5B DIP2B PGGT1B LYL1 BRI3 PELI1 TRAPPC9 ATP13A3 PHC2 ESR2 R3HDM2 NCEH1 UBE3C THADA LMTK2 STK38 NRROS DMWD METRN AP4E1 VKORC1 D2HGDH BRPF3 SEPHS1 TMEM181 CSPP1 ARIH1 HIBCH PKP4 AHCYL1 TBC1D10B FBXL6 GOLGA1 FOXK1 GDAP1 LARP1B CCZ1B TPGS1 MAP2K4 MNDA TMEM39A ZBTB21 TMCC1 ABAT MTREX MLLT3 PRKCQ QTMAN DDHD1 MAN2A1 NBPF9 CDYL FAAH2 CLASP2 FBH1 RBM33 ANKRD13D ZNF638 BABAM1 CPOX THUMPD2 RAF1 PAPOLG PDE12 CBX4 SVIL METTL15 EYA1 NUP54 TFCP2 ARMCX6 GTF2H4 EVI2B KDM2B NUMB GLRX5 PICALM ZNF611 ARID3A SYNC ADNP2 WDR44 SPINDOC PDE5A PYURF TFDP2 CCDC91 PPP3CB LDAH DPP8 RC3H1 DCAF6 ACSL1 CCDC9 MPP7 FAM117A TRIT1 FEM1C SLC16A4 NSMF RNF38 ATG16L1 TMEM62 EFHD2 PHACTR4 TNPO3 IFI30 PRRT2 RASGRF2 CLEC16A BCL7C FANCA MYO1E SS18L1 MYO5A MSR1 COMMD7 ORC2 ABLIM1 NSF ZFAND3 TRIM62 CHTF8 CARD11 TXNL4A ZFPM1 QPRT USP37 PDZD8 FGFR1 FAM149B1 CEBPD WDFY2 PPP4R3A NLK SEL1L3 BICD1 SLC10A7 NPIPB13 SLC14A1 PRR5 F8A1 TSHZ1 PCNX1 FOXK2 PPP3CA SAMD1 PTPRA ZC3H18 PITPNM2 USP25 MXD4 RFC3 UBASH3B CD28 B3GLCT ELK4 LYSMD3 MORC4 SPDYE2 CD55 ARHGEF26 MICU1 KIAA1958 PSPH PTPRJ RMI2 FBXO28 BCL2 PKD2 SLC25A12 AGPAT3 TRIM66 SMARCA2 SLC16A10 TARDBP B3GALT6 MTA1 MYSM1 TXNDC11 ZBED4 ASPM CFAP44 THAP11 MAPKAPK2 LRRC37B EFCAB5 PPP6R3 GMEB2 TBL1XR1 ABHD3 ZNF420 ARHGAP21 PPFIA1 FTO LACTB PITPNB CNOT6L STAM MREG INKA2 FKBP5 UBA6 DPYD XRN1 FUT7 PINX1 DPM1 NPTN STN1 SDHAF2 ESYT2 DNAJC21 PM20D2 WEE1 DHRS7B NAGLU MGA ATP11A GPBP1L1 MAPK14 FOXO1 SGMS1 USPL1 SRRM2 SMYD3 STK3 APLP2 NAMPT PRRG3 PTPN22 BMPR2 VGLL4 CD109 PARPBP CEMIP2 RNF115 INTS4 HDGF TTC33 SFI1 AMFR TGFBR2 TAF1 PSMD5 SCO2 BRD1 EXOC3 MCCC2 FBXO33 UGCG RPS6KA2 HIPK1 C1S BCL3 ESRRA TWSG1 IQGAP2 XPO5 IKBKG LIN52 COP1 VKORC1L1 SREBF2 SP3 TMEM168 FBXO11 ZNF678 SCLY EIF3B COPRS PYCR2 UBE2M SAMSN1 TTC7A MAZ STK11 DHX36 LCORL KLF13 PTER STK38L PRKCA EI24 MYBL2 UBR2 SLC35A4 MGAT5 UBP1 TMEM260 GPR155 FAM107B OVCA2 ZNF787 CMSS1 RNF13 UTRN KNTC1 SCAI DSE BBS9 CAAP1 ATMIN PTP4A1 AKAP8L CDK2AP1 UTY NDUFAF5 SOS1 JOSD1 PISD TRPC4AP SMAD4 RPL41 TYW1 DGAT1 GSDMB DTD1 SPAG1 HACD3 SACM1L IMP3 MTCP1 PLEKHO1 NADK2 KNL1 HACD2 FAM117B SLC27A2 CEP85L TACC2 ATP2C1 RAP1GDS1 HDAC4 AKAP13 ZNF141 MARK2 SEC24B SSBP3 FDX2 TBC1D14 CHIC2 ANKRD13A LARP4B HGSNAT HCFC2 PUM1 ST6GALNAC3 REEP3 HPS5 FAM184A FGF23 MBNL1 ANKRD46 C11orf65 SPIDR RALGAPB HMGXB3 RFNG MLH3 CDK9 MCU PHF21A ZMYM2 PDGFA NAA10 STX6 DENND4A PAQR3 PDS5B WDR53 DYRK2 ARHGAP25 SLC25A6 ATP8A1 KCNQ5 GEN1 MRPL12 JARID2 MICU2 INTU LRBA TRMT1 ZNRF1 CDC14A TAF1B PTBP2 AREL1 CEP97 CRADD SFMBT2 ATXN7L3 ZNF236 SLC35D2 SMG6 SLC71A2 BLZF1 HOOK2 FASTKD1 SBNO2 ZHX3 PDIK1L STXBP3 DOCK2 TBL1X LCLAT1 ZFY TTC21B BIN3 HBS1L EMSY PPP4R3B UPF1 GPR137B GLCCI1 RPTOR ALKBH8 PELI2 SNTB2 MINDY3 CHAC2 DIAPH3 ALYREF MEX3C QSER1 AGFG1 AUH UBTD2 ATAD2 PITPNA RYBP TMEM268 TNRC6A CHST11 SLC35D1 SLC27A4 CEP192 PPTC7 ZNF398 YRDC RIN2 KDM4C FAM169A FAM120B WIPI1 GSTCD EXT1 ERLIN1 TAF4B KANSL1 RSRC1 RFTN1 DPH6 TRIOBP STAT4 ACTR3C CCDC138 ADARB1 RCL1 PLEKHA2 RNF19B INTS7 ZNF814 MTA3 RNGTT MFAP1 FARP2 TIGAR SMARCAL1 ZNF852 SPATA1 IFNAR2 ACBD5 MSANTD3 SLC16A6 CBFB INCENP AP3B1 POLA1 SNX24 SUZ12 FBXO45 NR1D1 TG ITCH DUSP16 KDM6A PSKH1 NELFB PLCL1 NFKB1 NAA15 MAP3K14 ZBTB1 AXL ZYX C8orf82 DDI2 TAF5L SCFD1 SMARCAD1 UBR3 SPPL2A CUBN SLC25A53 ARL2 ASB7 SLC36A4 CHD6 ANKRD44 ZDHHC13 FURIN SNX9 PCLAF PPP2CB CWF19L1 HTT LRIG1 CSNK1G3 UBE4B FAM135A CTLA4 SH3PXD2A KDM2A RB1 LNX2 ZNF827 ZFP91 PIAS1 TOP2B PYHIN1 BCL6 TXK C12orf42 RLF LRRC37A3 ST7 TCF12 USP9X KANSL1L SLC25A13 UBE2S GNAQ OTUD4 RETREG1 ZMYM6 ADK CSGALNACT1 MYO9B NIPBL SYNJ2BP SPSB1 ARHGAP11B SYNE1 STX2 TXNDC5 NUP88 IL12RB2 DAB1 TTC4 FAM193B BCR SLCO3A1 ZNF569 SLC39A9 UBE2W CCDC150 CHST5 CDC42 CPEB2 ENOX2 SNED1 ACTR2 DDX20 TOX STRN4 KIF18A RAPGEF1 NUBPL ARHGEF3 ABL1 MFN1 BCKDHB PHTF2 TYW1B PIP5K1A OGFRL1 ZHX2 ORC5 PER2 MSANTD4 USP15 MAGED1 FBXO15 LIMD1 WDR62 TGFBR1 USP13 S100A8 FIGNL1 AHI1 CREB1 ZNF609 GPS2 ATP5PO CLIP4 PAG1 PAFAH1B1 NSMAF VEZT STRN GOLGA8A ANO10 MED23 SGPL1 PAXIP1 UBE2R2 PARL CCNH ZFAT FNIP2 DDIAS TDRD3 CSE1L PDE3B MKNK2 PSEN1 SCFD2 INTS2 SRCAP WDR89 TEX14 SLC2A13 PRIM2 NCOA2 GPR18 FAM20B PTPRCAP DBF4B ITPKB TMEM127 SLC4A7 NAA35 FAF2 USP45 ANKRD17 C9orf40 ZDHHC20 ECT2 PDE4D ZNF738 YWHAG SRRD ZNF777 NCOR2 SLC45A4 FNDC3B NBPF10 TCFL5 IQCB1 MAP3K3 NENF ULK1 CCDC7 UBE2Q2 RAB4B ZNF14 PIP4K2A CDC42SE2 ZNF782 TRAK1 BICDL1 EHMT1 SRSF9 FAM193A AKT3 BOD1L1 ACVR2A CERS6 WDR70 FKTN UBE3A USP33 POMK PARP14 ERI1 IL7 ZNF367 KLHL5 MORC3 BIRC6 CENPB SLAIN1 C2CD3 ZNF148 SELENOO ATRN LCOR CAB39 IRAK1 ATG2B PARP11 IMPA2 CRTC3 ZNF529 CTDNEP1 RPS17 ARHGAP19 TXLNA SLC30A6 USF3 DNM3 SRSF4 VPS9D1 SAMD12 NBPF19 EXOC6 PWWP2A POM121 GRK5 C3orf38 TMEM161B ABHD17A USP24 SEC22A ST6GAL1 CLOCK ZNF484 HIVEP2 DTHD1 CDC37L1 SLC30A7 DZIP3 TSPAN18 CNNM4 CRLF3 PLCL2 S100A12 GFI1 C9orf85 VPS8 GRAMD1B CEP152 ARFGEF2 ICA1 PRKACA UBE2Q1 PLXNC1 IMMP2L RPS2 ZNF337 RNF34 XKR6 CD302 MCF2L2 BORCS5 CTDSPL2 PPP2R2A MED12L TRIM37 SLK AGTPBP1 LYZ ZNF282 SLC39A3 TFDP1 EPHA4 TTI2 AMN1 NRF1 FMNL1 NDUFA11 TAF4 GPHN ARMH3 SLC38A9 TNRC6B CSNK2A2 ATXN2 NEK7 ZNF410 KIF15 PEAK1 GIGYF2 ZRANB3 PTRH2 SAMD3 SNTB1 FANCC UBE2K HELZ GOSR2 SLC60A2 FRAT1 INPP4A SHLD2 DIS3L2 TIMM23B CATSPERB POFUT3 CCDC92 MAP3K1 SMURF1 CREM ZNF100 LFNG VPS13D RAD18 AGAP1 UHRF2 ABCF2 PGAP1 KIF13B MFSD12 ANKRD11 GMNN CENPO STRBP TSPAN5 THOC1 MAU2 ATF6 DYM ABCD2 ELP4 DUS1L PECAM1 ASB3 ZNF451 GIPC1 MCMDC2 MTMR12 SNX16 APC NDC1 ZNF212 PTAR1 BBX DENND6A ZNF789 NEK1 ST3GAL5 KIDINS220 STIMATE PBX2 ZFX TNIK IPMK WDR37 SYNJ1 STK24 LRRC8D CWF19L2 NSMCE3 YTHDF1 DMGDH CABLES2 ATG5 ABL2 ZDHHC2 HIPK2 IPO4 ZCCHC7 XRRA1 DRC8 ZNF438 KDM5A RABGAP1 LRRC8A ARID3B NSMCE2 BRI3BP TIAM2 HEATR1 FAR2 PLEKHM3 MTAP HRAS GNPTAB POM121C ERO1A PUM2 KLF7 KHSRP TPK1 TNRC6C IGF2R NACC1 ZNF589 ENTR1 STEAP1B EOMES RABL3 BTAF1 MEGF9 PRKCE SRM NAP1L4 MT-ATP8 PDXK U2AF1 RNF121 ST3GAL3 CTNND1 PIK3C2A VPS33B IP6K1 LRRK1 UBE2F SKP1 CNKSR2 CDK17 AGAP6 GPR107 ABCC1 PRDM10 PLCXD2 RC3H2 MTFR1 IFITM1 TADA2B CASD1 FHIT AP1G1 NEUROD1 SELENOI CDK19 CENPS WDR47 NBPF14 EXOC1 GET4 TSNAX ZNF33A WDR7 CNBD2 USP9Y CCNY LARP4 TRAPPC13 HECW2 SRSF2 IPO11 MECP2 CHAF1A RPS10 TBC1D15 PACS2 LYN SGPP2 GNAI2 ABCC4 ARHGAP5 ZSWIM6 VOPP1 PPP1R12B SSH1 MT-ND1 IFT80 PPP6R2 MDM4 URI1 KHDRBS1 SDCCAG8 AP4S1 BLOC1S1 TOM1L2 NAA25 IPPK KCTD9 PPP2R5C POLA2 ADD1 WDPCP PIGK IFT74 LRP2BP HAVCR2 NSD1 FOSL2 ZNF75D OPA3 ARL6IP1 NIPA1 SIX3 KPNA3 VPS13C SERINC5 MT-CO2 CAST TCF20 TMEM267 BCLAF3 MTMR8 PCGF3 CSNK2B CENPA AMBRA1 PTP4A2 GNB4 TLE4 EXOC4 KIF11 ATXN7 GNA12 FCHSD2 SPPL3 MAML2 PKN2 ATP10A FUBP3 MARK4 EEF1G HIRA ATG10 BACH2 COQ3 UPK3BL1 LARS2 BUB1 RELL1 MSH5 RPS6KA5 BUB1B TMEM131L DLG3 APPBP2 JMY ETV6 PSMD12 TMEM41B EEF1E1 ZMYND11 APPL2 MAP3K2 RUNX3 FOXJ3 SMARCD2 PGP CDT1 OPN3 SLC35A5 CDKAL1 CYSTM1 TET2 ATP9B ZFYVE26 EML4 PPDPF ZNF644 TANK CUL5 BARD1 DUSP5 SLFN12L REV3L KIF14 GBF1 MYCBP2 PPP1R14B DSTYK ZNF44 TULP4 EIF2AK3 XRCC4 ADD2 ATAD2B MALT1 AFG1L TMED7 FMR1 EVA1B PRKCB MROH1 SRGAP2 AKAP7 SNN WDR33 BACC1 TRRAP TANGO6 MSI2 TEP1 LMBRD2 NUFIP2 SEC63 BORCS8 RORA DISC1 RCAN1 MAFG ACVR1 MIOS DNHD1 CDC25A ATP8B1 STAG3 SIK3 XPO6 WASHC5 LDLRAD4 LYST TRPS1 PRDM8 TNKS CEP83 TTLL5 RAD54L2 RIPK1 GOLGA4 KANTR SEC24A MACO1 DGKH DYRK1A GAB2 FBXL20 RASA1 BTBD7 MAP4K5 ATXN7L1 SNX13 SPECC1L ZNF41 GAREM1 RAB22A ATP6V0C HEXA UCHL3 YPEL1 WDHD1 TMTC3 RAB3GAP1 STXBP4 ZMIZ1 EHBP1 POLR3B C11orf71 PIK3CB CNOT11 STRN3 INO80B TRIM59 RRP36 CHKB HSPBAP1 KIF4A RBM26 THEMIS ATF2 TRMT11 RBM14 AFF1 MEF2A PEX14 S100A9 ZNF688 DDX60L TMEM131 KIAA0232 FBXL17 MICALL1 CCNT2 RMND5A SLC17A5 INO80D AVEN AKT1 ERCC6 GNA13 COMMD10 ANGPT2 ERGIC1 COG8 HS3ST3B1 LRCH3 UBE2E2 POLE2 SESTD1 ATXN3 RAD51 MOB1B ITK SLC11A2 KIF21B PDE7A MED6 ADAP1 TMTC2 ITPR1 TXNDC16 EXOSC6 MANBA CELF4 AXIN1 PTPN2 ST8SIA4 GTF3C4 ZNF124 SLC7A1 DEAF1 COX10 CSNK1G1 CIP2A ABHD18 MTMR9 AFF3 L2HGDH SNRK PMS2 USP32 TUBGCP3 PIGF PLK4 WDFY1 TRIM28 CREBBP CRAMP1 ATP11B RABL6 SYTL3 BOLA2 FBXW8 LEMD2 GGPS1 MICAL2 FBXO34 RAB8B DENND4C UBR1 RAP2A SUCLA2 RFX3 PRKAG2 RTKN2 CRIP2 SMAP2 SLC25A26 DLG1 GPD2 RAP1GAP2 PDCD7 KLHL24 DOCK8 UST ADAT2 RAPGEF2 RCOR1 CCDC146 PKD2L2 AGPS CIT PARP4 SPIN1 MAN1A1 PIKFYVE SCMH1 CNTRL ERCC8 GXYLT1 GNE INVS RPGR ANTXR2 OTULIN LRCH1 CNPY2 PTS TMEM203 GRK3 CTBP1 DDT TUT7 PCYT1A AOAH MAGI3 HAUS7 TCEA2 ETFDH TMEM135 PRMT3 SMAD3 NDUFA9 SETD2 GMDS KIF18B TXNRD1 ABHD17B MAP4K3 SEMA4D TET1 GPATCH8 CTSD ANKRD28 PRKACB AHCYL2 CHD9 TTC17 SIK2 FLVCR1 MTMR4 RFX7 SCAF8 TMEM184C OOEP CRCP BRAF BTBD1 KCNMB4 GLYR1 PIGB MED26 MRPS17 RHOC ARID1B TBK1 FAF1 KDM1A RASGRP1 SNX14 SEC61A2 RHOH ARL15 ARHGEF18 OSGIN2 LDB1 COMMD3 PVRIG TERF2 ANKFY1 FOXN3 AKAP1 CLPTM1L HIVEP1 SAP30L NLRP1 FBXL3 ANKRD13C RPS6KA3 RICTOR INPP5D CDC25C TNRC18 SH3D19 GPALPP1 ZBTB7A TMEM65 KDM4B JAK2 SLC35F5 RP2 EPC2 POLR1B IMPA1 FUT8 TENT4A ESR1 CHUK CD99 ANKS1A FBXO42 TATDN2 TARBP1 SHCBP1 ELMO1 RPS6KB1 NFAT5 GRAMD4 CCDC85C TSHR ZRANB1 CDYL2 ARMC9 ADNP PCBD2 MRGBP ADPRM PPARA SGPP1 ZFYVE1 HNRNPH2 SPAG9 HS2ST1 UQCC1 RYK UBE2O RNF111 BRD7 NDUFC2 PAQR4 SRGAP2B WRNIP1 CCNG2 STT3B ECI1 ZDHHC21 MED13 FBXW7 E2F7 MAPK1 KIAA0825 MIF NCAPG2 NDUFAF7 CLASP1 NPIPB4 RHOQ CRIPT FANCM MAP4K4 DAAM1 USP47 DHX57 ZNF708 VCAN BAIAP2L1 TRAPPC8 PRKCH MIGA1 TBC1D19 SUSD6 FILIP1L BRMS1L NOCT NSD2 NCOA1 TAPT1 ZFYVE28 MOSPD2 RAB11FIP2 PPP1R16B PDSS2 HAUS6 PPP2R5E DOCK11 COPB1 TTBK2 ZNF587B DTL MBD3 ZMYND19 IL1RAP CPLANE1 RPS10-NUDT3 WDR43 CCDC51 PPP2R1B CD81 CHPT1 ERCC6L2 DBT TRIO NCALD MYH10 ERC1 WAC PDS5A NDUFB8 RHOU FNDC3A PI4KA TENT4B MCM9 CAMSAP1 SNX15 PPP2R5A CUL3 BPTF CAMK2D DICER1 GIT1 CMTM8 PLPP1 AHCTF1 FXN SLC15A4 OPA1 EXOC2 RHBDD1 KAT2B ATP2A2 XRCC3 NUP35 MON2 C9orf72 GPD1L KPNA1 CD247 STIM1 ITFG1 MATR3 P2RX5 SUMF1 TNIP3 FBXW4 CSGALNACT2 CCDC134 ENTPD1 HNRNPUL2 PINK1 CCDC88C PSMA2 RBM38 EMG1 INPP5A HACL1 RAB3GAP2 OSBPL8 UBXN7 ARL4C ZNF765 ZBTB11 HEATR5B EYA3 NIN RBM12B UBR5 RPRD1B COG5 CAPNS1 DISP1 PI4K2B RBFOX2 ASAP1 MBIP GPATCH2 SHPRH RAB21 CCNE1 PPP1R10 ERCC6L OSBPL9 PFKFB3 YTHDC2 ZC3H12B ZNHIT6 ARID2 CDC73 ATE1 MBTD1 B4GALT5 CLYBL MTMR3 RGPD8 PANK3 CRK ZDHHC18 ZNF544 SUPT3H CDKL3 BBS7 ARHGAP15 DNAAF5 ARNT POU2F1 PHLPP1 PACRGL UBALD2 TAF10 MAK16 HMBOX1 PPIL4 SLC25A28 NLRC5 CCR5 KDM7A KIAA2013 ASCC3 CHD2 TMEM164 SUCLG2 MTF2 GABPB1 DENND1B ATP6V1A CEPT1 CMC4 DAZAP1 SAMD4B ARPC1A ACBD6 TMEM250 SBF2 HIGD1A RDX ARL8A ZNF654 DNAJC24 MDFIC CCDC77 ZNF254 NARS2 CNOT4 SESN3 LPP ZDBF2 FGGY ZNF286A SENP7 RUNX1 MT-ND6 FLNB PUS10 PMM2 CASK OR2M3 PEX7 ATG13 SPC25 RBL1 SLC12A2 SRF MAPK6 SHOC2 RINT1 ZNF652 RABEP1 SIPA1L3 RNF185 PPM1B ZGRF1 TUBD1 ZNF736 GCNT4 CCDC125 CERK HNRNPAB ZNF292 TJP2 TOGARAM1 PSMA1 KLHL8 TP53BP2 NPEPL1 IFFO2 TVP23C CSTF3 APBB1IP CNNM3 ACSL4 ZBTB20 PRR14L GPCPD1 NT5C2 IL2RG EID2 ZNF326 RUFY2 HSPA14 FAM13B KCTD2 KBTBD2 KLF12 PBX3 GNB1 TAB2 ZFAND6 CAB39L DCAF15 PAXBP1 ZFAND4 CBR4 NUP153 WDR20 CHIC1 PSPC1 RUNX2 PBRM1 ABCB10 GRK2 PCNX2 CLN5 ARHGAP35 CPEB3 PGRMC2 PDSS1 BTBD6 CCDC71L SNX4 UTP25 VPS13B CHMP4A RASSF3 GAN HNRNPD SLC35F1 E2F3 PPP1R13B ANAPC10 LPGAT1 RALGAPA1 ANK3 EXOC6B KLRK1 FBXW11 CARM1 VPS50 PARG C2CD5 MLYCD
